Gene lists read by software from the paper's tables and supplementary files (Rummagene). Names were converted to human gene symbols, whatever the organism studied; row order is not kept.

Genes (6): EGFR RET ALK MET ROS1 NTRK1
Column: 12645_2023_Article_174.nxml--Target
Caption: proteins on the surface of lung cancer cells, such as the EGFR family, ALK, ROS**1**  Studies on targeted therapy for lung cancerEGFRII: Afatinib,DacomitinibIII: OsimertinibALKII: Ceritinib, Alectinib, BrigatinibIII: LorlatinibROS1METRETNTRK1

Paper: PMC10042676
